Paper: PMC7606971
Source: Rummagene, which extracts columns of genes from supplementary tables. Genes are given as human symbols even where the study used another organism, and not in the table's order.

Column: Table_4.XLSX-Sheet1-Gene_symbol
Caption: network and used to perform the univariate Cox regression analysis to select survival-related RBPs (**Supplementary Table 4**)  The results of univariate Cox regression analysis to select survival-related RNA binding proteins  Click here for additional data file
Genes (57): AFF2 APOBEC2 APOBEC3F APOBEC3G ARHGEF28 BOP1 CAVIN1 CELF2 CELF5 CPEB1 CTU1 DUS1L DZIP1 ELAVL2 ELAVL3 ERN2 ESRP2 EXO1 EZH2 FBXO17 IGF2BP2 LENG9 MAEL MAZ MBNL2 MBNL3 MEX3A MOV10L1 MRPL41 MSI1 NYNRIN PABPC1L PABPC1L2A PABPC1L2B PABPC4L PEG10 PPARGC1A PPARGC1B PTRHD1 RBFOX1 RBFOX3 RBMS3 RBPMS RBPMS2 REXO2 RNASE7 RPL22L1 RPL36 RPL36A RPL39 RPS2 SRRM4 TDRD1 TDRD6 TERT TLR3 YBX2

Column: Table_1.XLSX-Sheet1-Gene_Symbol
Caption: We obtained 59 differentially expressed RBP genes comprising 28 upregulated and 31 downregulated RBPs (**Supplementary Table 1**)  The sheet of differentially expressed RNA binding proteins for prostate cancer in TCGA dataset  Click here for additional data file
Genes (58): AFF2 APOBEC2 APOBEC3F APOBEC3G ARHGEF28 BOP1 CAVIN1 CELF2 CELF5 CPEB1 CTU1 DAZ1 DUS1L DZIP1 ELAVL2 ELAVL3 ERN2 ESRP2 EXO1 EZH2 FBXO17 IGF2BP2 LENG9 MAEL MAZ MBNL2 MBNL3 MEX3A MOV10L1 MRPL41 MSI1 NYNRIN PABPC1L PABPC1L2A PABPC1L2B PABPC4L PEG10 PPARGC1A PPARGC1B PTRHD1 RBFOX1 RBFOX3 RBMS3 RBPMS RBPMS2 REXO2 RNASE7 RPL22L1 RPL36 RPL36A RPL39 RPS2 SRRM4 TDRD1 TDRD6 TERT TLR3 YBX2
